Gene lists read by software from the paper's tables and supplementary files (Rummagene). Names were converted to human gene symbols, whatever the organism studied; row order is not kept.

Genes (11): CCL2 CD40LG CRP GPT ICAM1 IL6 MPO NPPA NPPB TNF TNFRSF11B
Column: 1471-2350-8-S1-S11.nxml--Acronym
Caption: biomarkers were assessed in the Framingham Offspring sample, which is described in the Framingham **1**  Types of traits phenotype master trait table, exam cycle, numbers of participants in family plates with phenotypeCD40LCRPICAM1IL6IsoCrUrineMCP1MPOOPGPselectinTNFATNFRIIANPBNPBiliASTALTAlkPhosGGTVitKPhylloqVitKPucOCVitD25OH

Paper: PMC1995615
